Gene lists read by software from the paper's tables and supplementary files (Rummagene). Names were converted to human gene symbols, whatever the organism studied; row order is not kept.

Genes (6): DMGDH HAL HIBADH MAT1A RGN GNMT
Column: srep23340.nxml--Gene_name
Caption: amino acid metabolism was significantly altered (P value 9.69e−7; Fig. 3A). As shown in **Table 1**  Amino acid metabolism-related differentially expressed proteinsGNMTMAT1ARGNDMGDHHALHIBADH

Paper: PMC4794764
